Paper: PMC6769513
Gene lists read by software from the paper's tables and supplementary files (Rummagene). Names were converted to human gene symbols, whatever the organism studied; row order is not kept.

Column: cancers-11-01297.nxml--Target
Caption: trastuzumab underwent phase 1 investigation in clinical trials, with trial results pending (NCT02277717, see **Table 1**)  List of active trials assessing tumor-targeted drug conjugates in lung cancers. ADC, antibody-drug conjugate; RIC, radioimmunoconjugate; PDC, polymer-drug conjugate; SMDC, small molecule-drug conjugateTrop-2DLL3HER2cMetEGFRAxlROR2mesothelinCD166CD71CD205/Ly75B7-H3HER3IGF-1RSLC34A2/NaPi2bP-cadherinSSTR2tumor cellsMMP14HSP90
Genes (11): MSLN, DLL3, SSTR2, ROR2, ERBB3, EGFR, MMP14, CD276, ERBB2, ALCAM, TFRC
